Paper: PMC10118126 (part 1 of 2)
Gene lists read by software from the paper's tables and supplementary files (Rummagene). Names were converted to human gene symbols, whatever the organism studied; row order is not kept.

Column: pbio.3002058.s008.xlsx-3_Gene_sets-Gene_Symbol
Caption: **S7 Table**  Includes a list of genes unique to autism, bipolar disorder, and schizophrenia, their corresponding enriched biological processes and pathways based on the functional enrichment analysis results (similar to the S2 Table) and select terms for their corresponding interactions network.(XLSX)  Click here for additional data file
Genes (111): ABCB1 ADAMTS3 ADORA2A ADRA2C ADSL AGT ALDH1A1 APBA2 APOA4 APOL2 ARC ATP10A BCHE BDKRB2 BTBD9 C4B CACNA1H CALCA CAMKK2 CAV1 CCDC68 CDH7 CHAT CHD8 CHI3L1 CHRNA2 CRY1 CTXN3 CUX2 DCDC2 EGR4 EIF2S1 FAM3D FARP2 FAS FBXO40 FGF20 FXYD1 GHR GRM2 HMGXB4 HOMER1 HTR1D HTR3C IGFBP3 IL15 IMMP2L ITGA4 ITGA9 KDM5C LAMB1 LPL LZTR1 MACROD2 MBD3 MECP2 MEGF10 MICB MYO1D NBEA NOD2 NOS2 NOS3 NRN1 NTF4 PAH PASK PDE4D PECAM1 PER3 PLAUR PLCXD3 PRF1 PRKCB PRLR PRSS16 PTCHD1 PTGDS RANBP9 REEP3 RGS9 RNF8 ROR1 RPL10 RTKN2 RTN4R SEC24C SEMA3A SEMA5A SFRP1 SLC30A3 SLC6A5 SLIT3 SND1 SNTG2 SPR STAB1 STK39 TAPBP TCN2 TLL2 TNFRSF1A TPT1 TSC1 TSNARE1 TSPAN18 TSPO UPB1 VDR VGF WNT2

Column: pbio.3002058.s006.csv--Gene
Caption: in S1 Text. Underlying data for Fig 2 can be found in S1 and **S5**  Includes the differential stability and associated canonical module, as defined in Hawrylycz and colleagues [13], for each gene included in the current study, sorted by the disease–gene pair name.(CSV)  Click here for additional data file
Genes (1635): A1BG A2M AANAT ABAT ABCA1 ABCA7 ABCB1 ABCB7 ABI3 ACADS ACADSB ACHE ACP1 ACSL4 ACSL6 ACSM1 ACTB ACTR2 ACVR1 ADA ADAM12 ADAMTS3 ADAMTSL3 ADAR ADARB1 ADCY1 ADCY2 ADCY3 ADCY5 ADCY7 ADCY8 ADCYAP1 ADCYAP1R1 ADH1C ADK ADM ADNP2 ADORA1 ADORA2A ADRA1A ADRA2A ADRA2C ADRB1 ADRB2 ADSL ADSS2 AFG2A AFG3L2 AGA AGAP1 AGER AGT AHI1 AHR AIF1 AIFM1 AK5 AKAP10 AKR1A1 AKT1 AKT2 ALB ALDH18A1 ALDH1A1 ALDH1A2 ALDH2 ALDH3B1 ALG8 ALK ALOX5 ALS2 ALS2CL AMACR AMBRA1 AMFR AMPD2 ANG ANK3 ANKK1 ANO3 ANTXR2 ANXA11 AOAH AP4B1 AP4E1 AP4M1 AP4S1 APBA2 APBB2 APC APOA4 APOD APOE APOL2 APOL4 APP APRT AQP4 ARC ARCN1 ARHGAP1 ARHGAP18 ARHGEF11 ARHGEF9 ARL6IP1 ARL6IP5 ARMS2 ARRB2 ARSI ARTN ARVCF ASAH1 ASTN2 ATF3 ATF4 ATF5 ATL1 ATM ATP10A ATP13A2 ATP1A1 ATP1A2 ATP1A3 ATP1B2 ATP2A2 ATP6AP2 ATP7A ATP9B ATR ATRX ATXN2 ATXN3 AUTS2 AVP AVPR1A B3GAT1 B3GAT2 B3GNT2 B4GALNT1 BACE1 BAG1 BAG5 BAX BAZ1B BCHE BCL11A BCL2 BCL7B BCL9 BCR BDKRB1 BDKRB2 BDNF BECN1 BHLHE40 BHLHE41 BICC1 BID BIN1 BLMH BLOC1S1 BLOC1S3 BMAL1 BMAL2 BMI1 BRAF BRAP BRCA1 BRD1 BRD2 BRD4 BSCL2 BST1 BTBD9 BTC BTD BTG1 BUD23 C1QB C4B CACNA1A CACNA1B CACNA1C CACNA1D CACNA1F CACNA1G CACNA1H CACNA2D1 CACNA2D2 CACNB2 CACNB4 CACNG2 CADM1 CADPS2 CALB1 CALCA CALHM1 CALM1 CALM2 CALR CALY CAMK1G CAMK2A CAMK2B CAMK4 CAMKK2 CARTPT CASK CASP1 CASP3 CASP4 CAT CAV1 CBLB CBS CCDC137 CCDC68 CCDC86 CCDC88C CCHCR1 CCK CCKBR CCL2 CCNA2 CCND1 CCND2 CCNF CCT5 CD163 CD19 CD2AP CD33 CD40 CD55 CD58 CD6 CD9 CDC42 CDC42SE2 CDCA2 CDH10 CDH13 CDH7 CDH9 CDK5 CDK5R1 CDK6 CDKN1C CDKN2A CDKN2B CDKN2C CEACAM21 CEBPB CEBPG CES1 CES2 CGNL1 CHAT CHCHD10 CHCHD2 CHD2 CHD4 CHD8 CHEK1 CHGA CHGB CHI3L1 CHKB CHL1 CHMP1B CHMP2B CHRM1 CHRM2 CHRM4 CHRM5 CHRNA2 CHRNA3 CHRNA4 CHRNA5 CHRNA6 CHRNA7 CHRNB2 CHRNB3 CIC CIZ1 CKB CLCN2 CLCN3 CLCN5 CLDN11 CLDN3 CLDN4 CLDN5 CLEC16A CLIP2 CLOCK CLU CMKLR1 CMYA5 CNIH3 CNNM2 CNP CNR1 CNR2 CNTN3 CNTN4 CNTN6 CNTNAP2 COL21A1 COL28A1 COMT COX8A CP CPLX1 CPLX2 CPT1B CREB1 CRH CRHBP CRHR1 CRHR2 CRLF1 CRMP1 CRY1 CRY2 CSF1R CSF2RA CSF2RB CSK CSMD1 CSMD2 CSMD3 CSNK1E CSPG5 CSRP1 CST3 CSTB CTCF CTNNA2 CTNNB1 CTNND2 CTRL CTSB CTSH CTSK CTXN3 CUBN CUL7 CUX2 CXCR4 CYFIP1 CYP17A1 CYP19A1 CYP1A2 CYP2B6 CYP2C18 CYP2D6 CYP2E1 CYP2U1 CYP3A4 CYP46A1 CYP7B1 DAAM2 DAB1 DAO DAXX DAZAP1 DBN1 DBNL DBR1 DCC DCDC2 DCLK1 DCTN1 DCTN5 DDC DDHD1 DDHD2 DDIT4 DDO DDR1 DEAF1 DGCR2 DGCR6 DGCR8 DGKB DGKH DHCR24 DHCR7 DHFR DIABLO DICER1 DIO2 DISC1 DIXDC1 DKK3 DKK4 DLG1 DLG2 DLG3 DLG4 DLGAP1 DLGAP2 DLL3 DLX1 DLX2 DMBT1 DMXL1 DNAJB1 DNAJC6 DNM1 DNMT1 DNMT3B DOCK4 DOCK9 DOK5 DPP4 DPP6 DPYD DPYSL2 DRD1 DRD2 DRD3 DRD4 DRD5 DSCAM DSTYK DTNBP1 DUSP1 DUSP4 DUSP6 DYM EDEM2 EDN1 EDNRA EFNB2 EGF EGFR EGR1 EGR3 EGR4 EHHADH EHMT2 EIF2S1 EIF4A2 EIF4E EIF4G1 EIF5 ELAVL2 ELN EML5 EMX2 EN1 EN2 ENO1 ENO2 ENTPD1 EPHA1 EPHA4 EPHB4 EPHX1 ERBB2 ERBB3 ERBB4 ERCC4 ERF ERLIN2 ESAM F2 FA2H FAAH FABP5 FABP7 FADS2 FAM107A FAM3D FANCA FANCB FANCC FANCE FANCF FANCG FANCI FANCL FANCM FARP2 FAS FASTKD5 FAT1 FAT2 FBP1 FBXL3 FBXO40 FBXO45 FBXO7 FBXW7 FDFT1 FEV FEZ1 FGD1 FGF17 FGF2 FGF20 FGF6 FGFR1 FGFR2 FGFR3 FHIT FHL5 FIG4 FKBP15 FKBP5 FKBP6 FLNA FMR1 FN1 FOLH1 FOLR1 FOS FOSB FOXP2 FRMPD4 FSTL1 FTH1 FTL FTO FUBP1 FUS FUT8 FXYD1 FXYD6 FYN FZD4 FZD9 G6PD GABARAP GABBR1 GABBR2 GABPA GABRA1 GABRA2 GABRA3 GABRA4 GABRA5 GABRA6 GABRB1 GABRB2 GABRB3 GABRD GABRG1 GABRG2 GAD1 GAD2 GAK GAL GAP43 GAPDHS GBA1 GBA2 GCC1 GCH1 GCLC GDI1 GDNF GFAP GFRA1 GFRA3 GH1 GHR GHRL GJA1 GJA8 GJC2 GLE1 GLO1 GLUL GNAI1 GNAI3 GNAL GNAO1 GNAS GNB1 GNB1L GNB3 GNPAT GPHN GPM6A GPR149 GPR153 GPR155 GPR78 GPS1 GPSM1 GPX1 GRB10 GRB2 GRIA1 GRIA2 GRIA3 GRIA4 GRID1 GRIK1 GRIK2 GRIK3 GRIK4 GRIK5 GRIN1 GRIN2A GRIN2B GRIN2D GRIN3A GRK6 GRM1 GRM2 GRM3 GRM4 GRM5 GRM7 GRM8 GRN GRP GRPR GSK3A GSK3B GSN GSR GSTA4 GSTM1 GSTM2 GSTP1 GSTT1 GSTT2 GSTZ1 GTF2I GTF2IRD1 GYPE GZMB H1-4 H2AX H3-3A H3-3B H3C1 H3C10 H3C11 H3C12 H3C2 H3C3 H3C4 H3C6 H3C7 H3C8 HAGH HAT1 HCN1 HCRT HCRTR1 HCRTR2 HDAC1 HDAC2 HDAC3 HDAC4 HDAC5 HDAC6 HDAC9 HDLBP HES1 HEY1 HEY2 HGF HHAT HIF1A HINT1 HIP1R HK1 HLA-A HLA-B HLA-C HLA-DPB1 HLA-DRA HLA-DRB1 HLA-DRB4 HLA-DRB5 HLA-E HLA-G HMGA1 HMGB1 HMGXB4 HMOX1 HNRNPA1 HNRNPA3 HOMER1 HOMER2 HOXD1 HOXD11 HP HPGDS HPS4 HPSE2 HRAS HRH1 HRH2 HRH3 HS3ST4 HSD11B1 HSP90B1 HSPA12A HSPA1A HSPA1L HSPA4 HSPA5 HSPA9 HSPB3 HTR1A HTR1B HTR1D HTR1F HTR2A HTR2C HTR3A HTR3B HTR3C HTR3D HTR4 HTR5A HTR6 HTR7 HTRA2 HTT ICAM1 IDE IDH1 IDH2 IDO1 IFNA1 IGF1 IGF1R IGF2 IGF2BP2 IGF2R IGFBP2 IGFBP3 IL15 IL17A IL17C IL18 IL18R1 IL1B IL2RB IL3RA IL6R IL7R ILK IMMP2L IMPA1 IMPA2 IMPACT INPP1 INPP5A INS INSR IP6K2 IPO5 IPPK IQSEC2 IRF8 ITGA2 ITGA4 ITGA8 ITGA9 ITGAM ITGB3 ITIH3 ITIH4 ITM2B ITPK1 ITPR1 JAG1 JAG2 JAKMIP1 JARID2 JMJD1C JPH3 JUN JUND KCNA2 KCNAB2 KCNB1 KCNC4 KCNH1 KCNH2 KCNH5 KCNH6 KCNJ10 KCNJ3 KCNJ4 KCNJ6 KCNK10 KCNK2 KCNMA1 KCNN3 KCNQ2 KCNQ3 KCNS3 KCTD12 KDM2B KDM5C KDR KIAA1549 KIDINS220 KIF17 KIF1A KIF1B KIF2A KIF5A KITLG KL KLF12 KLF5 KLF6 KLHL5 KLK8 KMO KPNA1 KPNA3 KRAS KREMEN1 L1CAM L2HGDH LAMA1 LAMA2 LAMB1 LARS2 LASP1 LATS1 LATS2 LBX1 LCP1 LDHA LGI1 LHX6 LIF LIFR LIMK1 LINGO2 LMAN2L LMOD2 LPAR1 LPL LRP1 LRP2 LRP8 LRRC7 LRRK2 LRRTM1 LSAMP LTA LTA4H LTBP4 LYRM4 LYSMD3 LYST LZTR1 M6PR MACROD2 MAD1L1 MAG MAGEC1 MAGEL2 MAGI1 MAGI2 MANEA MAOA MAOB MAP2 MAP2K1 MAP2K5 MAP2K7 MAP3K5 MAP6 MAPK1 MAPK14 MAPK3 MAPK7 MAPK8 MAPK9 MAPT MARK1 MARK2 MARS2 MATR3 MBD1 MBD2 MBD3 MBD4 MBD5 MBNL1 MBP MC1R MCAM MCAT MCC MCHR1 MCHR2 MDGA1 MDH1 MDK MDM2 MDM4 ME2 MECP2 MED12 MED15 MEF2C MEF2D MEGF10 MET METTL27 MFGE8 MFN2 MGMT MICB MIF MLC1 MLH1 MLLT3 MLXIPL MMAB MME MMP9 MOBP MOG MPO MPPE1 MPPED2 MPZ MPZL1 MS4A4A MSH2 MSH6 MSRA MTA1 MTF1 MTHFD1 MTHFR MTNR1A MTOR MTPAP MTR MYB MYBL1 MYC MYLK MYO16 MYO1D MYO5B MYO9B MYT1L NAPG NAV1 NBEA NBN NCAM1 NCAN NCOA3 NCOR1 NCSTN NDE1 NDEL1 NDP NDRG1 NDST3 NDUFS1 NDUFV1 NDUFV2 NDUFV3 NEDD4 NEFH NEFL NEFM NEK1 NEK4 NEUROG1 NF1 NFASC NFIX NFKBIA NGF NGFR NIPA1 NKAPL NKX6-2 NLGN1 NLGN2 NLGN3 NLGN4X NLRP3 NNMT NOD2 NOS1 NOS1AP NOS2 NOS3 NOTCH1 NOTCH2 NOTCH3 NOTCH4 NPAS1 NPAS2 NPAS3 NPC1 NPTN NPTX2 NPY NPY1R NPY2R NQO1 NQO2 NR1D1 NR2E1 NR3C1 NR3C2 NR4A2 NRCAM NRG1 NRG3 NRGN NRIP1 NRN1 NRP1 NRP2 NRXN1 NRXN2 NRXN3 NSD1 NT5C2 NTF3 NTF4 NTNG1 NTNG2 NTRK1 NTRK2 NTRK3 NTS NUFIP2 NUMBL OAS2 OGG1 OLIG2 OPA1 OPA3 OPCML OPHN1 OPN4 OPRD1 OPRK1 OPRL1 OPRM1 OPTN OTX2 OXSR1 OXT OXTR P2RX2 P2RX3 P2RX4 P2RX7 P2RY11 PAFAH1B1 PAG1 PAH PAK2 PALB2 PANK2 PARK7 PARP1 PASK PAWR PAX6 PAXIP1 PBRM1 PCDH10 PCDH11X PCDH12 PCDH17 PCDH19 PCDH8 PCK1 PCLO PCM1 PCNT PCOLCE2 PDE10A PDE1B PDE4A PDE4B PDE4D PDE6C PDE7B PDE9A PDGFRA PDGFRB PDIK1L PDK1 PDLIM5 PDYN PDZK1 PECAM1 PECR PEMT PENK PER1 PER2 PER3 PEX5L PFKFB3 PFKL PFN1 PGAM1 PGAP1 PGBD1 PGP PHACTR1 PHB1 PHLDB1 PI4K2B PI4KA PICALM PICK1 PIK3C3 PIK3CA PIK3CB PIK3R1 PIM1 PINK1 PIP4K2A PIP4K2C PITPNM1 PITX3 PKNOX2 PLA2G4A PLA2G4B PLA2G4C PLA2G6 PLAA PLAT PLAUR PLCB1 PLCE1 PLCG1 PLCG2 PLCL2 PLCXD3 PLD3 PLD5 PLEKHA6 PLEKHG1 PLK1 PLLP PLP1 PLSCR4 PLXNA2 PMCH PML PMP2 PMS2 PNOC PNPLA6 PNPO POLA1 POLG POLK POLR3A POM121 POMC PON2 PON3 POR POT1 POU3F2 POU5F1 POU6F2 PPARA PPARD PPARG PPARGC1A PPIA PPID PPM1D PPP1R1B PPP1R9B PPP2R2C PPP3CC PPP3R1 PQBP1 PRDM16 PRDM2 PRDX6 PREP PRF1 PRKCA PRKCB PRKCD PRKCE PRKCG PRKCI PRKCZ PRKG1 PRKRA PRL PRLR PRMT6 PRNP PRODH PROK2 PROKR1 PRPH PRRT2 PRSS16 PSAT1 PSD PSD3 PSEN1 PSEN2 PTCHD1 PTEN PTGDS PTGER1 PTGER3 PTGS1 PTGS2 PTK2 PTPN1 PTPN11 PTPN21 PTPN5 PTPN6 PTPRA PTPRZ1 PUM1 PVALB PYY QKI R3HDML RAB11FIP5 RAB39B RAB40AL RAC1 RAF1 RAI1 RALY RANBP9 RAPGEF5 RAPGEF6 RARA RASD2 RASGRF1 RASGRP1 RB1CC1 RBP1 RBPJ RCAN1 RCBTB1 RECK REEP1 REEP2 REEP3 RELA RELN REST RETN RFC2 RFX4 RGS1 RGS12 RGS17 RGS2 RGS4 RGS5 RGS9 RIMS1 RIMS2 RIMS3 RNF123 RNF135 RNF41 RNF8 ROBO1 ROBO2 ROBO3 ROBO4 ROR1 RORA ROS1 RPL10 RPL14 RPL23A RPL6 RPS6KA5 RPS8 RPTOR RTEL1 RTKN2 RTN2 RTN4 RTN4R RUNX1 S100A10 S100B S1PR1 SACS SAP30BP SAT1 SBNO1 SBNO2 SCAMP5 SCARB1 SCFD1 SCN1A SCN1B SCN2A SCN8A SCN9A SCP2 SCT SDCCAG8 SDF4 SDHA SEC24C SELE SELENBP1 SEMA3A SEMA3D SEMA5A SERAC1 SERPINA1 SERPINA5 SERPINA6 SERPINI1 SETBP1 SETD1A SETDB1 SEZ6L SEZ6L2 SFRP1 SGCE SGCZ SH3PXD2A SH3RF3 SHANK1 SHANK2 SHANK3 SHMT1 SIGMAR1 SIRPB1 SIRT1 SLC11A1 SLC12A2 SLC12A5 SLC12A6 SLC16A2 SLC17A6 SLC17A7 SLC18A1 SLC18A2 SLC19A1 SLC1A1 SLC1A2 SLC1A3 SLC1A6 SLC25A12 SLC25A27 SLC25A4 SLC25A46 SLC26A8 SLC29A1 SLC2A1 SLC2A3 SLC2A4 SLC30A10 SLC30A3 SLC30A4 SLC30A6 SLC33A1 SLC38A2 SLC39A14 SLC39A3 SLC40A1 SLC41A1 SLC4A10 SLC5A3 SLC5A5 SLC6A1 SLC6A11 SLC6A12 SLC6A13 SLC6A3 SLC6A5 SLC6A8 SLC6A9 SLC7A10 SLC9A8 SLC9A9 SLCO1C1 SLIT2 SLIT3 SLITRK5 SMAD3 SMAD5 SMARCA2 SMARCA4 SMS SMYD3 SNAP25 SNAP29 SNCA SNCAIP SNCB SND1 SNTG2 SNX31 SOCS2 SOD1 SOD2 SORCS2 SORL1 SOX10 SOX5 SP1 SP4 SP8 SPARC SPARCL1 SPAST SPG11 SPG21 SPG7 SPINK2 SPP1 SPR SPRED1 SPTBN2 SQSTM1 SRD5A1 SREBF1 SREBF2 SRGAP3 SRR SST SSTR5 ST3GAL1 ST6GAL1 ST6GALNAC1 ST8SIA2 STAB1 STAG2 STAMBP STAT3 STAT4 STH STIP1 STK39 STMN1 STON2 STX1A STX1B STXBP1 STXBP6 SULT4A1 SUZ12 SV2A SYN1 SYN2 SYN3 SYNE1 SYNGAP1 SYNGR1 SYNJ1 SYP SYT11 SYT13 TAC1 TACC1 TACC3 TACR3 TAF1 TAF15 TAF1C TALDO1 TAP1 TAP2 TAPBP TARDBP TBK1 TBL2 TBP TBX19 TCF4 TCF7L2 TCN2 TDO2 TEK TEKT5 TERT TES TET1 TF TFAM TFG TFRC TGFB1 TGFBR2 TGM2 TH THAP1 THBD THBS1 TIMELESS TLE1 TLL2 TLR2 TLR3 TLR4 TMEM106B TMLHE TMSB10 TNF TNFAIP3 TNFRSF11B TNFRSF1A TNFRSF21 TNFSF10 TNFSF13 TNFSF14 TNFSF4 TNIK TNXB TOM1 TOP3B TOR1A TPH2 TPP1 TPT1 TRAK1 TREM2 TRH TRMT2A TRPC3 TRPM2 TRPM3 TRPV1 TRRAP TSC1 TSC2 TSHB TSNARE1 TSNAX TSPAN18 TSPAN2 TSPAN8 TSPO TTR TUBA8 TXNDC5 TXNRD1 TYK2 UBE2H UBE2T UBE3A UBQLN2 UCHL1 UCN UCP2 UHMK1 ULK4 UNC13A UNC5C UPB1 UPF3B USP46 USP48 USP8 VAMP1 VAPA VAPB VCAM1 VCP VDAC1 VDAC2 VDR VEGFA VGF VIP VIPR2 VLDLR VPS13A VPS35 VPS37A VPS39 VRK2 VSNL1 WDR45 WDR48 WFS1 WNT2 WSCD1 WWC1 XAF1 XBP1 XPC XRCC1 XRCC4 YAP1 YWHAE YWHAH YWHAZ ZBTB7A ZCCHC14 ZDHHC8 ZEB2 ZFYVE26 ZFYVE27 ZIC2 ZKSCAN4 ZMYND11 ZNF365 ZNF385D ZNF41 ZNF423 ZNF480 ZNF530 ZNF565 ZNF674 ZNF711 ZNF74 ZNF804A

Column: pbio.3002058.s002.xlsx-Associated_genes-Alcoholic_Intoxication; pbio.3002058.s005.xlsx-alcoholic_intoxication-Unnamed_0
Caption: **S1 Table**  Includes definitions, gene sets, and metadata identifying each disease.First sheet table provides a general description of the disease with its traditional classification information and a link to each disorder’s Medical Subject Heading (MeSH) webpage. Second sheet includes all the genes associated with each disease included in the current study.(XLSX)  Click here for additional data file
Genes (30): ADH1C AKR1A1 ALDH1A1 ALDH2 AUTS2 BCHE BDNF CD19 CHAT CHRM2 COX8A DRD4 EIF4A2 FYN GABRA1 GABRA2 GRIK1 HSPA4 IL18 KCNJ6 MPO MTHFR MTR NR3C1 OPRM1 PECR PER2 RELA SOD2 ST6GAL1

Column: pbio.3002058.s002.xlsx-Associated_genes-Alzheimer_Disease; pbio.3002058.s005.xlsx-alzheimer_disease-Unnamed_0
Genes (75): A2M ABCA7 ABI3 ACHE AMFR APBB2 APOE APP ARC BACE1 BAX BCHE BCL2 BDNF BIN1 BLMH CALM1 CASP3 CD2AP CD33 CHRNA7 CHRNB2 CLU CRH CST3 CYP2D6 CYP46A1 DHCR24 DPYSL2 EIF2S1 ENO1 EPHA1 F2 GAPDHS GSK3B HLA-DRB5 HMOX1 IDE IGF1 IGF1R IGF2 IGF2R IL1B INS INSR MAOB MAPT MPO MS4A4A MTHFR NCSTN NOS3 NPY PAXIP1 PCDH11X PICALM PLCG2 PPARG PRNP PSEN1 PSEN2 PYY RELN SLC2A4 SLC30A4 SLC30A6 SOD2 SORL1 TF TFAM TNF TPP1 TREM2 VEGFA VSNL1

Column: pbio.3002058.s002.xlsx-Associated_genes-Amnesia; pbio.3002058.s005.xlsx-amnesia-Unnamed_0
Genes (13): APP AVP GNAI1 GNAI3 GRP HRH3 NGF PDYN POMC PREP SIGMAR1 TAC1 TRH

Column: pbio.3002058.s002.xlsx-Associated_genes-Amphetamine-Related_Disorders; pbio.3002058.s005.xlsx-amphetamine-related_disorders-Unnamed_0
Genes (68): ACHE ACSL6 ADORA2A AK5 AKT1 AOAH ARRB2 ASTN2 BDNF CCHCR1 CD55 CDH13 COL28A1 COMT CSMD1 CUBN CYP2D6 DRD1 DRD2 DRD3 DRD4 EPHX1 FHIT FKBP15 FOS GABRG2 GDNF GRM2 GSTM1 GSTP1 GSTT1 HS3ST4 HTR1B HTR3A HTR6 LINGO2 MAP2K5 MYO5B NOS1 NPY1R NRG1 OPRM1 PCOLCE2 PDE4B PDE4D PDE6C PDYN PICK1 PLAT POU5F1 PRDM2 PRKG1 PSD3 RALY RAPGEF5 RELA RGS17 SERPINA5 SGCZ SH3RF3 SLC6A3 SLC6A9 SMYD3 SNCA TRPM3 USP48 ZNF385D ZNF423

Column: pbio.3002058.s002.xlsx-Associated_genes-Amyotrophic_Lateral_Sclerosis; pbio.3002058.s005.xlsx-amyotrophic_lateral_sclerosis-Unnamed_0
Genes (48): ANG ANXA11 ATXN2 CAMK1G CCNF CHCHD10 CHMP2B DAO DBR1 DCTN1 DPP6 EPHA4 ERBB4 FIG4 FUS GFAP GLE1 GSR GSTP1 HNRNPA1 MATR3 MOBP NEFH NEK1 OPTN PFN1 PLA2G4A PON2 PON3 PPARGC1A PRPH PTGS2 SCFD1 SIGMAR1 SLC1A2 SLC6A1 SOD1 SOD2 SQSTM1 TAF15 TARDBP TBK1 TNFRSF21 TREM2 UBQLN2 UNC13A VAPB VCP

Column: pbio.3002058.s002.xlsx-Associated_genes-Astrocytoma; pbio.3002058.s005.xlsx-astrocytoma-Unnamed_0
Genes (25): ACVR1 BRAF DLL3 ERBB2 FGFR1 H3-3A H3C1 HEY1 HEY2 HGF HIF1A IDH2 KIAA1549 KRAS LATS1 LATS2 MET MMP9 NCOA3 NDRG1 NF1 NOTCH1 NOTCH2 NTRK2 PTPN11

Column: pbio.3002058.s002.xlsx-Associated_genes-Ataxia; pbio.3002058.s005.xlsx-ataxia-Unnamed_0
Genes (22): ABCB7 ARCN1 ATP7A CACNA1A CACNA1G CACNA2D2 CACNB4 CCDC88C CP EGR3 FAT2 GABRA1 GABRA4 GRM1 HCN1 MME NPC1 PLD3 PUM1 SCN8A SLC2A1 TRPC3

Column: pbio.3002058.s002.xlsx-Associated_genes-Autistic_Disorder; pbio.3002058.s005.xlsx-autistic_disorder-Unnamed_0
Genes (205): ABAT ACADSB ADA ADM ADRB2 ADSL AGAP1 AHI1 APC AQP4 ASTN2 ATP10A AVP AVPR1A BCL2 BDNF BTD C4B CACNA1C CACNA1H CADM1 CADPS2 CALCA CAT CDH10 CDH9 CHD8 CHRNA4 CHRNA7 CHRNB2 CNTN3 CNTN4 CNTNAP2 COMT CP CSMD3 CUL7 CYP19A1 DAB1 DAO DHCR7 DHFR DISC1 DIXDC1 DLGAP2 DLX1 DLX2 DOCK4 DPYD DRD1 DRD3 EGF EIF4E EN2 FARP2 FBXO40 FMR1 FOXP2 FRMPD4 GABBR1 GABBR2 GABRA1 GABRA2 GABRA3 GABRA4 GABRA5 GABRB1 GABRB3 GAD1 GHR GJA1 GLO1 GPR155 GPX1 GRIA1 GRIK2 GRIN2A GRM8 GSTM1 GSTP1 GZMB HDLBP HLA-A HLA-DRB1 HOXD11 HRAS HTR1B HTR1D HTR2A HTR3A HTR3C HTR5A IGF1 IGF2 IGFBP3 IL15 IMMP2L INPP1 ITGA4 ITGB3 JAKMIP1 JMJD1C KCNMA1 KDM5C LAMB1 LASP1 LZTR1 MACROD2 MAGEL2 MAOA MAOB MARK1 MBD3 MBD4 MCC MECP2 MEF2C MET MIF MTF1 MTHFR MYO1D NBEA NF1 NLGN1 NLGN3 NLGN4X NOS2 NPAS2 NRCAM NRP2 NRXN1 NSD1 NTF3 NTF4 NTRK2 OXT OXTR PASK PAX6 PCDH10 PDE4A PDE4B PECAM1 PER1 PLA2G4A PLAUR PLD5 POMC POU6F2 PRF1 PRKCB PRL PRLR PTCHD1 PTEN PTGS2 RAB11FIP5 RAB39B REEP3 RELN RIMS1 RNF8 ROBO1 ROBO2 ROBO3 ROBO4 RORA RPL10 SCAMP5 SCT SEMA5A SEZ6L2 SHANK1 SHANK2 SHANK3 SLC19A1 SLC1A3 SLC25A12 SLC40A1 SLC6A8 SLC9A9 SND1 SNTG2 ST8SIA2 STK39 STX1A STXBP6 SYNGAP1 TAF1C TCN2 TDO2 TF TMLHE TPH2 TSC1 TSC2 UBE2H UBE3A UPB1 VIP VLDLR WNT2 XPC ZMYND11

Column: pbio.3002058.s002.xlsx-Associated_genes-Bipolar_Disorder; pbio.3002058.s005.xlsx-bipolar_disorder-Unnamed_0
Genes (382): ACADS ACTB ADARB1 ADCY2 ADCY3 ADCY8 ADCYAP1 ADM ADRA1A ADRA2C ADRB2 AGT AKAP10 AKT1 AKT2 ALDH2 ANK3 ANKK1 APOD APOE APP ARRB2 ASTN2 ATF4 ATF5 ATP1A1 ATP1A2 ATP1A3 AVP BAG1 BCHE BCL2 BCL9 BCR BDKRB2 BDNF BHLHE40 BHLHE41 BID BMAL1 BMAL2 BRD1 CACNA1A CACNA1B CACNA1C CACNA1D CACNB2 CALM2 CALR CAMK2A CBS CDH7 CHMP1B CHRM2 CHRNA2 CHRNA6 CHRNA7 CHRNB3 CLOCK CNR1 CNR2 CNTN4 CNTN6 CNTNAP2 COMT CPLX1 CPLX2 CREB1 CRH CRHR1 CRHR2 CRY1 CRY2 CSMD1 CSNK1E CSRP1 CUX2 DAO DAZAP1 DBN1 DBNL DCLK1 DCTN5 DDC DGKB DGKH DIO2 DISC1 DIXDC1 DKK4 DLG2 DLG3 DLG4 DLX1 DNAJB1 DNMT1 DOCK9 DOK5 DPYSL2 DRD1 DRD2 DRD3 DRD4 DRD5 DSCAM DTNBP1 DUSP6 EGR3 EHHADH ERBB3 ERBB4 FABP7 FADS2 FBXL3 FGF17 FGF20 FGFR1 FGFR2 FKBP5 FYN FZD4 G6PD GABRA1 GABRA3 GABRA5 GABRB1 GABRB2 GABRB3 GABRG1 GAD1 GAD2 GAL GAP43 GDNF GFAP GLO1 GNAL GNB1L GNB3 GPR78 GRIA1 GRIA2 GRIA3 GRID1 GRIK1 GRIK2 GRIK4 GRIK5 GRIN1 GRIN2A GRIN2B GRIN3A GRM3 GRM4 GRM5 GRM7 GRN GSK3A GSK3B GSTM1 GSTT1 GSTZ1 HIF1A HINT1 HIP1R HLA-DRB1 HLA-DRB4 HLA-E HLA-G HMGXB4 HPGDS HSP90B1 HSPA4 HSPA5 HTR1A HTR1B HTR2A HTR2C HTR3A HTR3B HTR4 HTR5A IFNA1 IGF1 IGFBP2 IL1B IL2RB IMPA1 IMPA2 IMPACT INPP1 INS ITGA9 ITGAM ITIH3 ITIH4 ITPR1 KCNN3 KCNQ2 KCNQ3 KCTD12 KLK8 LARS2 LBX1 LDHA LMAN2L MAGI1 MAGI2 MAOA MAOB MAP2 MAPK1 MBD5 MCHR1 MCHR2 MDGA1 ME2 MFGE8 MLC1 MLLT3 MMP9 MPPE1 MTHFD1 MTHFR MTR NAPG NCAM1 NCAN NDST3 NDUFV1 NDUFV2 NDUFV3 NEDD4 NEFL NEFM NEK4 NFIX NLGN1 NNMT NOD2 NOS3 NOTCH4 NPAS2 NPAS3 NR1D1 NR2E1 NR3C1 NR4A2 NRG1 NRG3 NRGN NRXN1 NTNG1 NTNG2 NTRK1 NTRK2 OTX2 P2RX7 PALB2 PBRM1 PCLO PCNT PDE10A PDE4A PDE4B PDE9A PDLIM5 PDYN PER2 PER3 PFKFB3 PFKL PGAM1 PGP PIK3C3 PIP4K2A PIP4K2C PLA2G4A PLA2G6 PLCB1 PLCG1 PLCXD3 PMCH POLG POMC POU3F2 PPARD PPID PPP1R1B PPP2R2C PPP3CC PRKCI PRKCZ PRODH PSEN2 PTGDS PVALB RAPGEF5 RASGRF1 RASGRP1 RELN RFX4 RGS4 RNF41 ROR1 RORA S100A10 S100B S1PR1 SAT1 SCN8A SEC24C SERPINA1 SEZ6L SFRP1 SIRT1 SLC12A6 SLC17A6 SLC17A7 SLC18A1 SLC18A2 SLC1A1 SLC1A2 SLC1A3 SLC1A6 SLC25A4 SLC39A3 SLC5A3 SLC6A13 SLC6A3 SMS SNAP25 SOD2 SORCS2 SP4 SP8 SPR SST SSTR5 ST3GAL1 ST8SIA2 STAB1 SYN3 SYNE1 SYNGR1 TAC1 TCF4 TCF7L2 TDO2 TGFB1 TGM2 TH TIMELESS TLL2 TLR2 TLR4 TMSB10 TNF TOM1 TPH2 TRPC3 TRPM2 TSHB TSNAX TSPAN8 TSPO TUBA8 UCP2 ULK4 USP46 VAPA VDR VEGFA VGF VIP VIPR2 WFS1 XBP1 YWHAE YWHAH YWHAZ ZNF804A
